Gene lists read by software from the paper's tables and supplementary files (Rummagene). Names were converted to human gene symbols, whatever the organism studied; row order is not kept.

Genes (24): ADRB1, AKT1, ALOX5, CA2, CACNA2D1, CYP17A1, EGFR, ERAP1, F2, GPR35, HSD11B1, INSR, MMP2, MMP9, NOS2, NR1I2, NR3C2, PDE3A, PLAT, PPARA, PPARG, PTPN1, SERPINE1, TEK
Column: main.nxml--Gene_symbol
Caption: target protein (MMP2), indicating that quercetin has a high binding affinity to this protein (**Table 8**)  Molecular docking results of core targets and leading active ingredientsAKT1MMP9EGFRPPARGSERPINE1PTPN1PPARAMMP2INSRALOX5

Genes (10): AKT1, ALOX5, EGFR, INSR, MMP2, MMP9, PPARA, PPARG, PTPN1, SERPINE1
Column: main.nxml--Target_protein

Genes (61): ABCC1, AKR1B1, AKT1, ALOX12, ALOX15, AR, AURKA, AURKB, BACE1, BRAF, CA1, CA12, CA13, CA14, CA2, CA3, CA4, CA5A, CA5B, CA6, CA7, CA9, CBR1, CDK1, CSNK2A1, CYP17A1, CYP19A1, CYP1B1, CYP51A1, DAO, EGFR, EPHB4, ERBB2, FGR, FLT4, FUT7, GPR35, GRK6, GSK3B, HMGCR, HSD17B1, HSPA1A, IGF1R, INSR, KDM4E, KDR, LYN, MAP3K8, MET, NPC1L1, NR1H3, NUAK1, PDGFRB, PLK1, PLK4, PTK2, SHBG, SQLE, SRC, TEK, XDH
Column: mmc2.xlsx-Radix_Paeonia_Rubra-Common_name
Caption: Multimedia component 2

Genes (66): ABCC1, AKR1B1, AKT1, ALOX12, ALOX15, AR, AURKA, AURKB, BACE1, BRAF, CA1, CA12, CA13, CA14, CA2, CA3, CA4, CA5A, CA5B, CA6, CA7, CA9, CBR1, CCNA1, CCNA2, CCND1, CDK1, CDK2, CDK4, CSNK2A1, CYP17A1, CYP19A1, CYP1B1, CYP51A1, DAO, EGFR, EPHB4, ERBB2, FGR, FLT4, FUT7, GPR35, GRK6, GSK3B, HMGCR, HSD17B1, HSPA1A, IGF1R, INSR, KDM4E, KDR, LYN, MAP3K8, MET, NPC1L1, NR1H3, NUAK1, PDGFRB, PLK1, PLK4, PTK2, SHBG, SQLE, SRC, TEK, XDH
Column: mmc2.xlsx-Radix_Paeonia_Rubra1-gene; mmc2.xlsx-Radix_Paeonia_Rubra2-Common_name
Caption: Multimedia component 2

Genes (34): AKR1B1, AKR1B10, ALOX5, AR, CA1, CA12, CA14, CA2, CA4, CA5A, CA5B, CA6, CA7, CA9, CYP51A1, ELANE, FABP2, FABP3, FABP4, FABP5, FFAR1, HMGCR, KCNK2, MMP1, MMP2, MMP9, NPC1L1, NR1H3, PPARA, PPARD, PPARG, PTPN1, SLC5A7, TYMS
Column: mmc2.xlsx-Rhizoma_Chuanxiong-Common_name; mmc2.xlsx-Rhizoma_Chuanxiong1-gene; mmc2.xlsx-Rhizoma_Chuanxiong2-Common_name
Caption: Multimedia component 2

Genes (26): ACHE, AR, CA1, CA12, CA14, CA2, CA3, CA4, CA5A, CA6, CA7, CA9, CYP51A1, EGLN1, FABP2, FABP3, FABP4, FABP5, HCAR2, HMGCR, NPC1L1, NR1H3, PPARA, PPARD, PTGS1, SLC5A7
Column: mmc2.xlsx-Chinese_Angelica-Common_name; mmc2.xlsx-Chinese_Angelica1-gene; mmc2.xlsx-Chinese_Angelica2-Common_name
Caption: Multimedia component 2

Genes (88): ABCC1, ACHE, AKR1B1, AKR1B10, AKT1, ALOX12, ALOX15, ALOX5, AR, AURKA, AURKB, BACE1, BRAF, CA1, CA12, CA13, CA14, CA2, CA3, CA4, CA5A, CA5B, CA6, CA7, CA9, CBR1, CCNA1, CCNA2, CCND1, CDK1, CDK2, CDK4, CSNK2A1, CYP17A1, CYP19A1, CYP1B1, CYP51A1, DAO, EGFR, EGLN1, ELANE, EPHB4, ERBB2, FABP2, FABP3, FABP4, FABP5, FFAR1, FGR, FLT4, FUT7, GPR35, GRK6, GSK3B, HCAR2, HMGCR, HSD17B1, HSPA1A, IGF1R, INSR, KCNK2, KDM4E, KDR, LYN, MAP3K8, MET, MMP1, MMP2, MMP9, NPC1L1, NR1H3, NUAK1, PDGFRB, PLK1, PLK4, PPARA, PPARD, PPARG, PTGS1, PTK2, PTPN1, SHBG, SLC5A7, SQLE, SRC, TEK, TYMS, XDH
Column: mmc2.xlsx-Target_deweighting-gene
Caption: Multimedia component 2

Genes (33): ACHE, ADORA1, ADORA3, CACNA2D1, CYP17A1, CYP51A1, FABP2, FABP3, FABP4, FABP5, GDA, GRIA1, GRIA2, GRIA4, GRIK1, GRIK2, GRIK3, GRIK5, GRM1, GRM2, GRM3, GRM4, GRM5, GRM6, GRM7, GRM8, HMGCR, KCNH2, PPARA, PPARD, PTAFR, SLC1A1, TUBB1
Column: mmc2.xlsx-Earthworm-gene
Caption: Multimedia component 2

Genes (113): ABCB1, ABCC1, ABCG2, ACHE, ADORA1, ADORA2A, AHR, AKR1A1, AKR1B1, AKR1B10, AKR1C1, AKR1C2, AKR1C3, AKR1C4, AKT1, ALK, ALOX12, ALOX15, ALOX5, APEX1, APP, AR, ARG1, AURKB, AVPR2, AXL, BACE1, CA1, CA12, CA13, CA14, CA2, CA3, CA4, CA5A, CA6, CA7, CA9, CAMK2B, CCNB1, CCNB2, CCNB3, CD38, CDK1, CDK5, CDK5R1, CDK6, CSNK2A1, CXCR1, CYP19A1, CYP1B1, CYP51A1, DAPK1, DRD4, EGFR, ESRRA, F2, FABP2, FABP3, FABP4, FABP5, FFAR1, FLT3, GLO1, GPR35, GRK6, GSK3B, HMGCR, HSD17B1, HSD17B2, IGF1R, INSR, KDM4E, KDR, MAOA, MAPT, MET, MMP12, MMP13, MMP2, MMP3, MMP9, MPO, MYLK, NEK2, NEK6, NOX4, NPC1L1, NR1H3, NUAK1, PARP1, PIK3CG, PIK3R1, PIM1, PKN1, PLA2G1B, PLK1, PPARA, PPARD, PPARG, PTGS1, PTK2, PTPRS, PYGL, SRC, SYK, TNKS, TNKS2, TOP1, TOP2A, TTR, TYR, XDH
Column: mmc2.xlsx-Safflower-gene
Caption: Multimedia component 2

Genes (217): AAK1, ABCB1, ABCC1, ABCG2, ACACA, ACHE, ACVR1B, ADORA1, ADORA2A, ADRB1, AHR, AKR1A1, AKR1B1, AKR1B10, AKR1C1, AKR1C2, AKR1C3, AKR1C4, AKT1, ALK, ALOX12, ALOX15, ALOX5, ANPEP, APEX1, APH1A, APH1B, AR, AURKB, AVPR1B, AVPR2, AXL, BACE1, BMP2K, C5AR1, CA1, CA12, CA13, CA14, CA2, CA3, CA4, CA5A, CA6, CA7, CA9, CAMK2B, CAMKK2, CAPN1, CBX4, CD81, CDC25B, CDC25C, CDK1, CDK2, CDK5, CFTR, CHKA, CHRNB4, CLK1, CLK2, CLK4, CPT1B, CSNK2A1, CSNK2B, CTSD, CXCR1, CXCR4, CYP19A1, CYP1B1, CYP3A4, CYP51A1, DAO, DAPK1, DCUN1D1, DHFR, DRD4, DUSP3, EGFR, EGLN1, ERAP1, ERN1, ESR2, ESRRA, F13A1, F2, FABP2, FABP3, FABP4, FABP5, FCGRT, FFAR4, FLT3, GBA2, GLO1, GLRA1, GLS, GPBAR1, GPR17, GPR35, GRIA2, GRK5, GSK3B, GUSB, HDAC2, HDAC8, HMGCR, HSD11B1, HSD17B1, HSD17B10, HSD17B2, IGF1R, IL2, INSR, IP6K2, KDM1A, KDM4E, KDR, KLF5, LDHB, LGALS3, MAOA, MAP2K2, MAP3K11, MAPKAPK2, MAPT, MC5R, MELK, MET, METAP2, MIF, MME, MMP13, MMP2, MMP3, MMP9, MPO, MTOR, MYLK, NCSTN, NEK2, NEK6, NFE2L2, NFKB1, NLK, NOS2, NOX4, NPC1, NPC1L1, NPSR1, NQO2, NR1H3, NR1I2, NR3C2, NR4A1, NTRK3, NTSR2, NUAK1, P2RX4, PDE11A, PDE3A, PDE3B, PIK3CG, PIK3R1, PIM1, PIN1, PKN1, PLA2G1B, PLAT, PLK1, POLB, PPARA, PPARD, PRCP, PRKCZ, PSEN1, PSEN2, PSENEN, PSMB1, PTGER1, PTK2, PTPN1, PTPN11, PTPRS, PYGL, RECQL, RORB, RPS6KA1, RPS6KA3, RPS6KA6, S1PR4, SAE1, SCD, SCN3A, SERPINE1, SLC2A1, SLC5A7, SLC6A5, SRC, STAT1, STK3, SYK, TBK1, TBXA2R, TDP1, TFPI, THRA, TNIK, TOP2A, TRIM24, TTR, TYMS, TYR, UBA2, ULK3, XDH, YES1
Column: mmc2.xlsx-Astragalus_Membranaceus-gene
Caption: Multimedia component 2

Genes (8): AR, CD81, CYP17A1, CYP51A1, HMGCR, NPC1L1, NR1H3, PTPN1
Column: mmc2.xlsx-Peach_Kernel-gene
Caption: Multimedia component 2

Genes (249): ABCC6, ABCC9, ACE, ACE2, ACSM3, ACTA2, ACVRL1, ADD1, ADIPOQ, ADM, ADRB1, ADRB2, ADRB3, AGT, AGTR1, AGTR2, AIP, AKT1, ALB, ALDH2, ALOX5, APOA1, APOB, APOE, ATP13A3, ATP1A1, ATP1B1, B2M, BBS1, BDKRB1, BDKRB2, BMPR1A, BMPR2, C3, CA2, CACNA1C, CACNA1D, CACNA1H, CACNA1S, CACNA2D1, CACNB2, CALCA, CALCRL, CALM1, CAV1, CCL2, CCN2, CCR6, CD36, CELA2A, CFH, CLCN2, CLCNKB, COL3A1, COL4A4, COL4A5, COMMD5, COMT, COQ7, CORIN, COX5A, CPS1, CRP, CUL3, CYP11B1, CYP11B2, CYP17A1, CYP3A5, CYP4A11, DARS2, DBH, DGUOK, DIPK1A, DYRK1B, ECE1, EDN1, EDNRA, EGFR, EIF2AK4, ELN, ENG, ENPEP, ENPP1, EPO, ERAP1, F12, F2, F3, F5, FARSB, FBN1, FGA, FIG4, FLT1, FN1, FOXF1, G6PC3, GATA4, GBA1, GDF2, GIMAP1, GIMAP2, GIMAP4, GIMAP5, GJA1, GNAS, GNB3, GPR35, GRK4, GUCY1A1, HIF1A, HLA-B, HMOX1, HNF1B, HSD11B1, HSD11B2, HTR2B, HTRA1, ICAM1, IFIH1, IGF1, IL1B, IL6, INS, INSR, INVS, IRS1, JAK2, JUN, KCND3, KCNJ5, KCNK3, KCNMA1, KCNMB1, KIF12, KLHL3, KNG1, KYNU, LARS2, LBX1, LEP, LMNA, LOX, LPL, LRP6, LTA4H, MAFB, MDM2, MEN1, MMACHC, MMP2, MMP9, MTHFR, MTX2, MUC1, MYH6, MYOC, NCF1, NDUFAF5, NEDD4L, NF1, NFU1, NKX2-5, NOS2, NOS3, NOTCH1, NOTCH3, NPPA, NPPB, NPR1, NPR3, NR1I2, NR3C1, NR3C2, PDE1A, PDE1B, PDE3A, PDE5A, PGF, PIEZO2, PKD1, PKD2, PKHD1, PLAT, PLIN1, PMS2, POMC, PON1, PPARA, PPARG, PRKG1, PTGIS, PTPN1, RAMP2, REN, RET, RETN, RGS2, RGS5, RPL5, SARS2, SCNN1A, SCNN1B, SCNN1G, SDHB, SDHD, SELE, SELP, SERPINE1, SFRP4, SFTPB, SGK1, SH2B3, SLC12A1, SLC12A3, SLC2A4, SLC34A1, SLC6A4, SLC9A1, SMAD1, SMAD2, SMAD3, SMAD4, SMAD9, SOD1, SOX17, SST, STN1, STOX1, TBX4, TEK, TGFB1, TH, THBD, TNF, TNNC1, TNNC2, TP53, TRPC6, TULP3, UMOD, UTS2, VEGFA, VHL, VWF, WNK1, WNK4, YY1AP1, ZFYVE19
Column: mmc2.xlsx-hypertension-BYHWD-CACNA2D2
Caption: Multimedia component 2

Genes (280): AAK1, ABCB1, ABCC1, ABCG2, ACACA, ACHE, ACVR1B, ADORA1, ADORA2A, ADORA3, ADRB1, AHR, AKR1A1, AKR1B1, AKR1B10, AKR1C1, AKR1C2, AKR1C3, AKR1C4, AKT1, ALK, ALOX12, ALOX15, ALOX5, ANPEP, APEX1, APH1A, APH1B, APP, AR, ARG1, AURKA, AURKB, AVPR1B, AVPR2, AXL, BACE1, BMP2K, BRAF, C5AR1, CA1, CA12, CA13, CA14, CA2, CA3, CA4, CA5A, CA5B, CA6, CA7, CA9, CACNA2D1, CAMK2B, CAMKK2, CAPN1, CBR1, CBX4, CCNA1, CCNA2, CCNB1, CCNB2, CCNB3, CCND1, CD38, CD81, CDC25B, CDC25C, CDK1, CDK2, CDK4, CDK5, CDK5R1, CDK6, CFTR, CHKA, CHRNB4, CLK1, CLK2, CLK4, CPT1B, CSNK2A1, CSNK2B, CTSD, CXCR1, CXCR4, CYP17A1, CYP19A1, CYP1B1, CYP3A4, CYP51A1, DAO, DAPK1, DCUN1D1, DHFR, DRD4, DUSP3, EGFR, EGLN1, ELANE, EPHB4, ERAP1, ERBB2, ERN1, ESR2, ESRRA, F13A1, F2, FABP2, FABP3, FABP4, FABP5, FCGRT, FFAR1, FFAR4, FGR, FLT3, FLT4, FUT7, GBA2, GDA, GLO1, GLRA1, GLS, GPBAR1, GPR17, GPR35, GRIA1, GRIA2, GRIA4, GRIK1, GRIK2, GRIK3, GRIK5, GRK5, GRK6, GRM1, GRM2, GRM3, GRM4, GRM5, GRM6, GRM7, GRM8, GSK3B, GUSB, HCAR2, HDAC2, HDAC8, HMGCR, HSD11B1, HSD17B1, HSD17B10, HSD17B2, HSPA1A, IGF1R, IL2, INSR, IP6K2, KCNH2, KCNK2, KDM1A, KDM4E, KDR, KLF5, LDHB, LGALS3, LYN, MAOA, MAP2K2, MAP3K11, MAP3K8, MAPKAPK2, MAPT, MC5R, MELK, MET, METAP2, MIF, MME, MMP1, MMP12, MMP13, MMP2, MMP3, MMP9, MPO, MTOR, MYLK, NCSTN, NEK2, NEK6, NFE2L2, NFKB1, NLK, NOS2, NOX4, NPC1, NPC1L1, NPSR1, NQO2, NR1H3, NR1I2, NR3C2, NR4A1, NTRK3, NTSR2, NUAK1, P2RX4, PARP1, PDE11A, PDE3A, PDE3B, PDGFRB, PIK3CG, PIK3R1, PIM1, PIN1, PKN1, PLA2G1B, PLAT, PLK1, PLK4, POLB, PPARA, PPARD, PPARG, PRCP, PRKCZ, PSEN1, PSEN2, PSENEN, PSMB1, PTAFR, PTGER1, PTGS1, PTK2, PTPN1, PTPN11, PTPRS, PYGL, RECQL, RORB, RPS6KA1, RPS6KA3, RPS6KA6, S1PR4, SAE1, SCD, SCN3A, SERPINE1, SHBG, SLC1A1, SLC2A1, SLC5A7, SLC6A5, SQLE, SRC, STAT1, STK3, SYK, TBK1, TBXA2R, TDP1, TEK, TFPI, THRA, TNIK, TNKS, TNKS2, TOP1, TOP2A, TRIM24, TTR, TYMS, TYR, UBA2, ULK3, XDH, YES1
Column: mmc2.xlsx-Molecular_docking-TUBB1
Caption: Multimedia component 2

Paper: PMC10776952
